Gene lists read by software from the paper's tables and supplementary files (Rummagene). Names were converted to human gene symbols, whatever the organism studied; row order is not kept.

Genes (10): TLR7 TLR1 TLR10 TLR3 TLR2 TLR5 TLR4 TLR6 TLR9 TLR8
Column: fphys-07-00194.nxml--Receptor
Caption: membrane or are expressed intracellularly on endosomes in both nonimmune and immune cells (Figure **2**)  Examples of pathogen-derived, endogenous and synthetic ligands for TLRsTLR1TLR2TLR3TLR4TLR5TLR6TLR7TLR8TLR9TLR10

Paper: PMC4889582
